Gene lists read by software from the paper's tables and supplementary files (Rummagene). Names were converted to human gene symbols, whatever the organism studied; row order is not kept.

Genes (12): ADRB1, ADRB2, CCR5, CXCR4, DRD3, FFAR1, HRH1, OPRD1, OPRK1, OPRM1, P2RY12, S1PR1
Column: v1.xml-Table_3-Gene

Paper: PMC7415681
